Paper: PMC5362508
Source: Rummagene, which extracts columns of genes from supplementary tables. Genes are given as human symbols even where the study used another organism, and not in the table's order.

Column: oncotarget-08-15593.nxml--Primer
Caption: at -20°C. The matrix metalloproteinases (MMPs) genes and their primers were listed in Table **3**  Specific primers for MMPs and β-actin genesMMP-1MMP-2MMP-7MMP-8MMP-9TIMP-1TIMP-2β-actin
Genes (5): TIMP1, MMP9, MMP2, MMP8, MMP7
